Paper: PMC7075962
Source: Rummagene, which extracts columns of genes from supplementary tables. Genes are given as human symbols even where the study used another organism, and not in the table's order.

Column: 41598_2020_61521_MOESM2_ESM.xlsx-Table_S5-Unnamed_3
Caption: generation of comprehensive proteome profile of actively proliferating BuMECs. A total of 8330 (Table **S1**)  Supplementary dataset
Genes (659): HORMAD2, TASOR2, FLNA, WASF2, NPLOC4, RPLP1, NEK1, SYBU, NUF2, GLCE, CFAP77, ULK1, GSDMC, LMNA, PTPRA, WWC3, HSP90AB1, CSNK1E, BNIP1, ZNF638, KRT2, INTU, ZNF804B, FN1, RPS21, ZC3H13, P4HB, COX7C, SCYL1, MCM3AP, MAPKAP1, SBNO2, POP5, GRID2IP, HIC2, KRT17, AFDN, BRD4, CTSL, TPBGL, PKHD1, FASN, PARP8, MAPK12, PFKFB2, DNAH2, CELF3, LAMC1, BRF1, ALDH16A1, PIK3R6, NOL8, TRAP1, YWHAE, MAB21L2, LURAP1, POLE, UTP11, DGKQ, TALDO1, GABRG2, MTRF1, SCN7A, DRGX, KRT7, GALT, NUCLEOLIN, PNISR, ARVCF, TXNDC5, MACF1, PI4K2B, WDR64, FETUB, RYR1, SOWAHD, TGFBI, PCNX3, GZMB, RBM6, DAG1, DUOX1, UCHL1, ACTN4, DNM2, NEBL, DNM1L, NMRAL1, CAPN10, ATRN, IDO1, NEURL4, MAGI3, CTSD, ADAMTSL5, ANLN, HEATR3, VPS18, PMPCA, CAT, MYH10, HERC5, ANXA2, CPA6, GDF6, HEATR5A, CHSY3, ARCN1, TACSTD2, FOXK2, KRT1, RPRD2, ERCC5, MDN1, FAM131B, HMCN1, MMRN2, ZNF175, MTCL3, VPS13C, PLEKHH1, DNAH10, TTR, HNRNPD, NUCB1, AGTPBP1, SPAG17, SNX3, ILF2, STARD8, LGMN, SCARF2, PGM1, AHSG, GLOD4, ATAD5, ALDOA, PSKH1, USH2A, HUNK, ITPR1, PCF11, MYO5A, MYO5C, RBBP6, GRXCR2, KRT14, SIPA1L1, SPEF2, COL18A1, OTOG, ATAD1, RFX6, TPM1, MEIOC, CRBN, COL6A3, TMEM131, INHBA, ASPM, SETX, SIRPA, SEMA5B, ATP10D, PNPLA8, LKAAEAR1, IGFBP6, APC2, DOCK4, WBP2, DBH, METTL25B, DIO3, SOFU1, RALGAPA1, CFAP100, VCL, BEGAIN, PGM2, XRCC6, KRT5, SBSN, LYSMD2, NKAP, B4GALNT3, MYH11, ODF2L, ACY1, ATP6V1E1, EBF2, SERPINI1, PTPMT1, HSP90AA1, HSPE1, HIC1, VTN, ANO2, CTTNBP2NL, PHTF1, SERPINA1, EGR2, PDS5B, TEX35, CALR, VIM, PLA2G7, TNRC18, ZNF483, CHD2, TWIST2, SERPINB7, NOP56, SERPINA5, RORC, AGRN, ALB, DNAJC25, SPATA18, ATP6V1C2, MIMS1, ITM2B, NCBP1, AASS, TSBP1, SCN9A, TEX11, ACTN1, FAT1, GOT1, LRP2, PSMD12, KRT79, PDLIM7, ENO1, PSMD9, FCMR, ASNSD1, HNRNPH3, BCAR1, KRT73, LATS2, MAEA, WWP2, HSP90B1, SYNJ1, LGALSL, HADHA, QSER1, CSN1S1, TYRP1, LAMC2, ARHGEF33, EXOSC7, SLC12A8, PCLO, MRPL58, GRIN2D, CCDC88C, TEKT4, MIA3, TSPOAP1, POLDIP2, ACTA2, DNAI4, LATS1, LCP1, EPB41, PIM2, COL12A1, PLEKHM1, DOCK8, LDHB, COL5A2, BTD, MYH9, POFUT4, TGFB2, WRN, CWF19L2, LAMA5, PTPN12, PCDH1, NIPBL, THG1L, TESK1, PDILT, SWI5, ASXL2, ANXA8, C1GALT1, TPH2, IGHMBP2, CTPS1, EDEM3, USP7, EXT2, MED14, TGFBR1, MYO6, FANCI, TAGLN2, CENPF, WDR87, SLC35D4, FLNB, ZNF679, XIRP2, SPTB, NDUFAF2, EXT1, CEP135, CCDC186, VPS39, IGFBP3, NONO, CAND1, CNN1, ISCA2, CES5A, HMSD, IQSEC2, TIMP1, MAN2B1, HEATR5B, PROCR, CTNNA3, UQCRC1, SSH2, PA2G4, ZNF862, IL16, SPATS2L, KIF26A, JMY, ABT1, CCL28, ABCD2, KRT4, NAV2, RYR3, KRT3, RHOT2, ZBTB41, SH3PXD2A, CPAMD8, TCF7L1, KCND3, SCAF1, RRS1, MYBPH, ACTG1, NUP214, CCDC146, SPP1, UNC13B, SYT2, PAK3, KLKB1, NAA35, THBS1, NVL, FOXS1, SERPINE1, IDH3A, PPP1R21, DNASE2, BRD1, ARHGAP21, NUDT5, DOCK11, NDC1, CAPG, ASTE1, SLC16A10, CPT1B, RPAP1, BATF, ENO2, MGA, MYCN, CDK12, SFT2D3, TEP1, HEXB, STAT5A, PDZD2, SLC35C1, SPRTN, PDIA4, CNPY3, KRT6C, NSD1, ATXN10, SEZ6L, SMARCA5, WSCD2, NKTR, UNC5C, RTN3, UBR7, PTGFRN, PLIN2, C1orf87, RABEP1, SEMA3F, KRT80, NMUR1, GPI, HGD, DENND2A, SSH3, SAXO6, SPTAN1, HSPA1A, FAM171A1, EEF2, NR3C2, PDZK1, ZNF280C, COG7, PPP1R3A, GPRIN1, KASH5, HSD17B14, AFP, FAM120B, TTLL10, AHCY, SLC8A1, GABRA5, CAMSAP2, GYS2, ZNF292, TLN1, TKT, EIF2AK3, PDIA3, EML6, PLIN1, DNAH5, GNAI2, KDM5A, THNSL1, KNG1, LACTB2, NKX6-1, WDR33, ETNPPL, ADAMTS8, APMAP, KRT10, TF, KATNB1, MTCL1, LCN9, LPCAT4, TSGA10, PLEC, RNF6, NOS3, POLR3C, LAMB3, CEP76, OGG1, FAM184A, TTC29, TBCCD1, IRF2, KRT24, DYNC1H1, GALNT1, KANSL1L, CDKL4, DDX41, NR2C2, KLHL34, MCM10, SLC22A12, DCLRE1A, WDR1, TBX20, KRT6A, PANK3, KMT2E, HNRNPAB, U2SURP, METRNL, ACTR3, SMARCA2, PSAP, CNOT10, CENPE, TIMELESS, COL10A1, TTN, ALG5, CLSTN1, TENM2, MDH1, RBM15B, LSM12, FZD5, PARG, FBXO5, GLDN, B4GALT2, NRCAM, LRRIQ1, NAGA, MTHFD2L, SPINT1, FSTL1, MMP1, GAS6, ZFYVE1, LRRC34, SPTBN2, COL22A1, CAAP1, GNAS, SCAPER, LAMB1, PYGL, PDGFC, ALDH2, ORC2, SEL1L3, LZTS2, INO80D, CAMKK2, PLS3, PLCD3, CCDC177, PPP1CB, HSPA8, TRPS1, LZTS3, CCDC136, SYNE1, WWC1, A2M, GALNT2, CD300LG, GOT2, CCDC71, HTRA1, PKM, CDCA2, GDI2, RAI14, LDHA, MRPL17, GBA2, EXD3, KRT18, FST, PAQR6, TPP1, RP1L1, CCDC152, ADNP2, TRPM2, PRKAR1B, SACM1L, NPY5R, SEMA5A, SNX17, ATXN1, GAPDH, MSLN, KLHL33, MDC1, H1-4, ALS2CL, AHNAK, CAP1, FSIP1, COG3, CLU, SEC16B, PDIA6, ARFGEF3, MPHOSPH10, CYB5R1, PON1, CCDC39, MYL9, ABCA9, SERPINB2, DMTF1, BCOR, SDC1, SNRPA1, PEAK1, ZC3HAV1, PTPN2, ADGRF5, BLZF1, RELCH, IGFBP7, ZMYM1, H2BC1, KCNMB3, PAFAH1B1, PGK1, DHX15, SMARCC2, TASP1, PTPRE, AGK, ERC2, TINAGL1, EIF4A1, SMCHD1, ASCL1, SAMD9, PUM2, ANK3, IGF2BP1, SULF1, SLAMF9, PLCB4, FBLN5, SOS2, DEK, SGPL1, MUC16, MARK4, SPEN, FAM234B, ZNF644, LAMA3, SACK1B, RANBP9, GSN, A1BG, CENPC, RSBN1, TNFAIP2, HIBADH, HNRNPA2B1, PRG4, NR1D1, BMP1, SNCB, OXR1, TSSK4, FZD6, KDM6B, TIPRL, TPR, IGFBP2, CARS1, RNH1, FSTL3, TUT7, VIP, BSPRY, AGXT2

Column: 41598_2020_61521_MOESM2_ESM.xlsx-Table_S6-Unnamed_2
Caption: generation of comprehensive proteome profile of actively proliferating BuMECs. A total of 8330 (Table **S1**)  Supplementary dataset
Genes (32): MMRN2, COL10A1, TINAGL1, OTOG, CTSL, SEMA3F, TGFB2, INHBA, AHSG, IGFBP6, FN1, ITM2B, PSAP, SERPINA5, TTR, GDF6, LAMA3, SERPINE1, LAMB1, ADAMTS8, TIMP1, AGRN, LAMC2, IGFBP2, LAMA5, SERPINA1, LAMB3, SERPINI1, SPP1, IGFBP3, KNG1, PDGFC

Column: 41598_2020_61521_MOESM2_ESM.xlsx-Table_S12-Unnamed_1
Caption: generation of comprehensive proteome profile of actively proliferating BuMECs. A total of 8330 (Table **S1**)  Supplementary dataset
Genes (579): ZBED1, CREB3L4, FOXO3, BACH2, HIVEP1, ZNF394, STAT1, ESRRA, ZNF354C, HOXB4, ZNF180, PRDM16, HIVEP3, SMAD2, ZSCAN29, SMARCE1, HMGA1, NKX2-6, MTA2, WIZ, SETDB2, ZBTB40, E2F5, SOX8, GATAD2B, TEF, IRF2, ZNF345, POU4F3, SATB2, ZNF574, TOX2, NR4A3, ZHX1, JUN, KLF4, NKX2-3, MYRFL, TADA2A, ZBTB38, ARID1A, ZNF512B, RCOR2, TULP4, ZEB1, POU2F1, MBD4, ZNF513, ELF2, ARID1B, ZBTB48, ZNF236, MYC, ZNF605, IKZF5, ZNF200, TFAP2E, BBX, ZSCAN2, YBX1, SNAPC4, HOXD10, SPIB, RORA, ZNF596, NFATC1, PRDM2, IRF6, RORB, STAT3, BHLHE40, NFAT5, VDR, BNC2, ZNF582, ZNF770, PRDM6, TSC22D4, FOXH1, STAT2, LIN28B, MTA3, ZEB2, BAZ2A, ZNF420, RUNX3, TFE3, ONECUT1, HAND2, GSC2, HNF4G, MAX, SOX6, ATOH8, GTF2IRD2, HMGB2, MAEL, ATF6B, ZFP37, ISL1, HOXB1, ZNF48, TFEC, GBX2, NR3C2, GLI2, RERE, ZNF665, NKX3-2, TFAP4, ZNF507, HMGA2, ZNF81, IKZF4, MNX1, ZNF282, BARHL2, ZBTB34, SATB1, STAT5B, NR1D1, SP9, LHX1, ZNF407, ARID2, DRGX, HMBOX1, NCOR1, MAFF, NEUROD2, ZNF677, ELF5, ZNF550, ZBTB3, SMARCC1, ID2, HOXD12, CERS2, EMX1, BCL11B, IRF4, ZNF296, MYT1, ESRRG, CDC5L, KDM5B, SALL4, ZNF512, ZNF445, UBP1, ZNF423, ZNF532, GCM2, FOXO4, ZNF10, ZNF419, MECP2, ZNF341, IRF3, ATF6, FOXA2, CREBZF, TBX22, TFAP2A, ZNF526, PLAG1, ZNF614, ZNF24, IKZF1, ZBTB47, CREB3, ZNF77, NKX2-8, TERF1, ZNF157, KDM5C, TSC22D2, ZFP62, CAMTA2, CUX2, SNAI3, SP5, NFATC3, POU2F2, TCF7, ZNF148, EBF1, MYBL2, ZFP91, NR3C1, MLXIP, GMEB2, NFATC4, KLF3, NFYB, POU2F3, ZNF575, SP2, SOX13, CIC, ZNF331, MKX, ZNF397, STAT6, RCOR3, ZNF114, RELB, ZNF205, SCX, ZNF174, TULP2, FOXB1, ZNF710, ZNF300, NFYA, ZNF784, BHLHE41, CTCF, TERF2, THRA, RBPJ, ZNF469, MESP2, ZNF133, ZNF446, HESX1, TULP1, DMRTA1, KLF5, CUX1, ZNF674, ATOH7, MECOM, GZF1, ZFPM2, HOXD4, UNCX, ZBTB14, ZNF292, TFCP2, ZSCAN9, ZBTB12, SMAD1, RFX7, ZFP64, FOXK1, ZBTB22, FEZF2, SETDB1, ASCL1, THAP6, ZNF317, ZSCAN25, ZNF536, TRPS1, ESR2, TBX4, ZNF771, BACH1, HEY2, MAF, KDM5A, SCRT1, FOXC2, NFKB1, ZSCAN12, CEBPE, NFYC, YY1, CRX, ZNF335, SMAD4, ZNF276, ZNF473, ZZZ3, ZNF648, IRX4, AIRE, AFF4, NR2E3, NPAS2, PRDM15, TBX10, HNF1A, SPDEF, ATF2, ZNF555, FOXN2, MYBL1, TOX4, ZNF142, DNAJC1, ZNF629, RXRG, GTF2I, REL, RBAK, ARID5B, GTF2IRD1, NR2F2, MXI1, TWIST2, NKX6-1, ZNF354A, BMAL2, TTF1, ZNF366, TBX21, NKX2-2, TFAP2D, ZNF484, ZFPM1, ZNF25, MEOX1, FIGLA, FERD3L, ZBTB16, ZNF667, SOX5, SIX5, MNT, TOX, PAX7, HIC1, NKX1-2, AHR, SHOX2, RXRB, CREB1, ZNF362, ZFP69, FOXO1, MGA, DNAJC2, MEF2D, BNC1, MTA1, ZNF239, ZNF782, ZNF606, RELA, HOXA5, TLX2, TSHZ3, FEV, ETV3, OVOL2, ZBTB42, FOXD4L1, USF1, HELT, ZNF263, ETS1, CLOCK, TGIF2, ARID3B, ZNF12, RFX8, ZNF432, ZNF687, TBX18, MLX, ZNF165, MYNN, ZBTB17, FOXM1, ZNF329, ZNF652, E2F2, ATF7, DMRT3, ZNF181, ZNF467, ZNF76, ARID5A, INSM1, PAX4, ZNF175, JUNB, ZBTB7A, ZMIZ1, KLF7, ST18, ELK4, CSDE1, ZBED5, WDHD1, FOXN1, DMRTA2, MYCL, ZNF197, BCL6, PKNOX2, ATF4, ZNF541, RFX3, HSF1, PMS1, NHLH1, NPAS1, PBX2, ETV5, ZNF215, HMGB4, TSHZ1, TBX5, MYSM1, NR1H2, ZBTB7C, PBX1, NR2E1, ESR1, HMGB1, AFF2, PRDM5, NFIB, SMARCC2, BAZ2B, TP73, ZNF831, RFX5, SREBF2, HSF2, PROX1, ZNF286A, SOX30, TFDP1, DLX4, NFIL3, ELF1, MXD4, RLF, SSRP1, ZNF454, RFX6, ZSCAN23, MIER1, DMTF1, LMX1A, PIAS3, ZBTB11, ZNF35, STAT5A, ZNF599, FOS, ZNF391, CARHSP1, RUNX2, NFX1, RORC, ISX, IRF5, MYB, PRDM12, E2F7, MTF1, GRHL1, HOXA13, PBRM1, ZFAT, ZNF311, ZFP28, ZNF41, PRDM10, ARID4B, ZBTB41, TBX20, HMGXB4, SMAD3, ZNF639, HMX3, RCOR1, NR1D2, TBX6, ZNF827, ZFHX3, ZHX2, ZNF268, ZNF570, UBTF, TFAM, ADNP, HES1, NFKB2, ALX1, ZSCAN21, ZNF382, THRB, HOXD13, ZNF182, NFXL1, ZBTB49, EGR2, AR, ARID3A, ZNF592, MAFG, AFF1, JARID2, DBP, PROX2, ZNF283, ZNF879, ZNF668, ZBTB35, NR1H4, BATF3, SUB1, E2F6, PRDM1, RAX, NFE2L1, ZNF45, SREBF1, OTX2, VAX1, RREB1, CREM, ZSCAN20, TP63, BATF, ZBED6, USF2, ZSCAN16, BHLHE23, E2F8, MSX2, NR4A1, PAX1, DMRT2, NEUROG3, ZIC2, TBX2, GSX2, ATF1, OSR2, ZNF567, TSC22D1, ZNF483, THAP4, DBX1, FOSL1, TUB, SP1, GRHL2, HIVEP2, SP6, ARID4A, ZNF383, MAFK, E4F1, ZNF140, TFAP2C, ZNF800, HOXB2, ETV4, IRF8, FOSL2, HEYL, GLI1, TEAD3, ZNF527, NCOR2, HOXA11, IRX5, SOHLH2, THAP9, ZNF408, EXO5, ZMIZ2, ZNF384, CBFB, ZNF19, ZBTB39, LHX8, MIER3, ZHX3, ETV6, LHX9

Column: 41598_2020_61521_MOESM2_ESM.xlsx-Table_S12-Unnamed_2
Caption: generation of comprehensive proteome profile of actively proliferating BuMECs. A total of 8330 (Table **S1**)  Supplementary dataset
Genes (260): INSR, NSD1, MED24, TCF20, BIRC2, IL31RA, SETD7, GTF2A1, ERCC3, VGLL1, MED26, SAFB2, DDX5, TRIM32, CITED1, TDP2, WTIP, TCEA2, PSIP1, TRAK2, PSMC3, DR1, PRKDC, LIN54, LMCD1, COPS5, SAP130, PMF1, BCL9L, ECD, PPP1R13L, SND1, SETD3, TRIP6, SRA1, EWSR1, NEO1, CNOT6, SUMO2, BRCA2, ERBB2, CDK9, DMAP1, TDRD3, MED10, BANP, TAF9B, HDGF, PPARGC1A, GTF2F1, LZTS1, RBL2, ARL2BP, NONO, UBE3A, TRIM29, EDF1, PQBP1, ARHGAP35, CTNNB1, DDX17, OXR1, TAF1D, SPEN, RBL1, ORC2, ASXL1, CHD9, ANKRD1, ENO1, RAN, CENPF, PUF60, VGLL4, MMS19, L3MBTL2, HCFC1, CTBP2, CHAF1B, UBE2I, PBXIP1, HSBP1, URI1, ABL1, HTATIP2, EPC2, BDP1, CCNC, WWTR1, PEX14, PFDN5, NOC2L, YAF2, TCEA1, PA2G4, PSMD9, TRIM27, TRIM28, RBBP7, NACA, MNAT1, CRK, USP21, MYCBP, TGFB1I1, CD3D, EID2, SNW1, AIP, LOXL2, CNOT1, PNRC1, CALCOCO1, EYA2, BCOR, PSMC3IP, MED14, MED25, NAB1, MRTFA, EPC1, RBPMS, SFPQ, NPM1, RRN3, RIPK3, NPAT, CBL, COPS2, ENY2, TAF7L, SF1, BTF3, BTAF1, SAFB, MYBBP1A, ABT1, POLR2A, HIPK1, HLTF, MED4, PIR, MED21, PPARGC1B, TRIM25, CRY1, TSG101, NCOA4, MTDH, EP300, SRSF2, MED23, VPS25, FLNA, APEX1, WNT3, AATF, ZMYM2, RBM39, TOB1, TOPORS, BRIP1, CCNE1, BLM, GTF2A2, TTF2, BPTF, MED1, RHOA, PDLIM1, CTBP1, ATF7IP, RB1, SRCAP, TXNIP, LPIN2, TRIP4, IL16, DNMT3B, TGS1, WWC1, MED17, BRPF1, MED12, WNT4, MED16, CRTC1, NCOA2, CCDC59, PHF12, RBM14, REXO4, XRCC6, MYOCD, UIMC1, CNOT2, JUP, USP16, WDR77, RNF6, SIN3B, PRPF6, DDX20, JMY, RNF14, ABRA, CREG1, ATN1, NCOA3, CNOT3, HABP4, PHF2, TRAF6, PSPC1, ERCC2, KMT2E, NRIP1, SKIL, PCGF6, TLE1, SKI, SIN3A, THRAP3, SUPT7L, TAF6, PPRC1, C1QBP, SCAI, AJUBA, MEN1, SKOR2, HNRNPD, CREBBP, LIMD1, NRBF2, TAF4B, TAF1A, BRCA1, DRAP1, POLR3C, DDX54, BMI1, UBE2K, TAF5L, YWHAB, DEK, AEBP1, RNF111, ACTL6A, RING1, ILF2, TCERG1, MLLT6, ELP2, PHF5A, RLIM, WWP1, CALR, HIPK3, RAD21

Column: 41598_2020_61521_MOESM2_ESM.xlsx-Table_S12-Unnamed_3
Caption: generation of comprehensive proteome profile of actively proliferating BuMECs. A total of 8330 (Table **S1**)  Supplementary dataset
Genes (102): SMARCA5, ZMYND8, EHMT1, SUPT5H, PHIP, HDAC9, SMARCA4, PHF8, HDAC5, MDM2, CHD8, BRD3, KMT2C, MTF2, DNMT1, BRWD1, BRD4, HDAC11, KDM4A, EP400, CHD4, CBX8, HDAC6, SMARCAD1, BRD7, DOT1L, ASH2L, BAZ1B, SIRT2, UBE2B, EYA3, CHD3, KAT6B, KDM2B, CTR9, TAF7, SMARCD3, SUV39H1, EHMT2, CARM1, KAT2A, KDM4B, SCMH1, KMT2B, TRRAP, CXXC1, RUVBL1, JAK2, CHD1, WDR5, KAT5, SMARCD2, SETD2, TRIM33, TAF5, EZH1, CDYL, SMARCB1, MDM4, CBX3, SUPT4H1, CBX2, RNF20, SMARCA2, HDAC1, CBX6, HDAC4, PHF20, EED, PCGF2, VPS72, TADA3, RUVBL2, TAF1, SAP30, CECR2, HDAC8, RBBP4, KDM2A, BRD2, CBX4, RSF1, KDM1B, HDAC2, ING4, SMARCD1, HDAC7, SUZ12, KAT6A, PHF19, SUPT6H, SMARCA1, CHD6, NPM2, SAP18, BAZ1A, KAT8, CHD2, TAF10, KMT2A, HDAC10, YEATS2

Column: 41598_2020_61521_MOESM2_ESM.xlsx-Table_S15-Unnamed_3
Caption: generation of comprehensive proteome profile of actively proliferating BuMECs. A total of 8330 (Table **S1**)  Supplementary dataset
Genes (83): KRT10, A1BG, KRT14, KRT3, LAMB3, HSPA8, ASPM, ALDOA, KRT80, CALR, AFP, YWHAE, DNAH10, KRT1, KRT17, KRT24, HSP90B1, VCL, PLEC, HSP90AB1, SPEF2, VIM, SERPINE1, FLNB, KRT6A, KRT5, PLS3, KRT4, ANXA8, LAMA3, LCP1, SYNE1, MYH10, KRT2, KRT7, A2M, RAI14, ACTR3, LRRIQ1, SERPINA1, TTN, PGK1, SETX, WDR1, FETUB, CTSL, MYH9, ALB, ACTN1, BRD4, PDIA3, TF, UNC13B, DYNC1H1, ZNF638, COL12A1, FN1, LMNA, PKM, FLNA, THBS1, KRT73, EEF2, HSPE1, FST, ENO1, AHNAK, TPM1, P4HB, NUCLEOLIN, HNRNPA2B1, GAPDH, MYH11, HSPA1A, ACTG1, IGFBP2, GPI, LAMC2, ANXA2, ACTN4, MACF1, PA2G4, AHSG
